Paper: PMC13369711
Gene lists read by software from the paper's tables and supplementary files (Rummagene). Names were converted to human gene symbols, whatever the organism studied; row order is not kept.

Column: 10565_2026_10208_MOESM2_ESM.xlsx-Table_S10_module_nodes-Unnamed_20
Genes (59): WDFY1, OXR1, KPNA4, MIS18BP1, BTAF1, AZI2, KLF9, CXCL8, RAB11A, PPP2CA, TMED5, CGGBP1, UBA6, IQGAP2, ZNF800, ARGLU1, REEP5, FOXN2, SLC35A1, VEZF1, DYNLRB1, CAB39, SNRK, RWDD4, UBE3A, RBM15, PTGS2, SENP7, LEMD3, RAB10, BAZ2B, FBXO33, USP15, PPP4R3B, CAPZA2, RPS6KB1, BNIP2, PPP3CB, RCOR3, ANKRD12, C5orf15, ZNF518A, PCF11, PRKAA1, CASP3, DCP2, TRIM33, AZIN1, EFR3A, RB1CC1, RGS18, UBL3, ARK2N, NSMAF, BCLAF1, SLMAP, TMX1, RASA1, SCAMP1

Column: 10565_2026_10208_MOESM2_ESM.xlsx-Table_S21_DOCK-Unnamed_1
Genes (5): FZD2, PPP3CA, GABRG2, KCNMA1, TRPC5
